Paper: PMC7412719
Gene lists read by software from the paper's tables and supplementary files (Rummagene). Names were converted to human gene symbols, whatever the organism studied; row order is not kept.

Column: fonc-10-01315.nxml--Gene_expression
Caption: Regarding each gene expression and survival, univariate analysis found that PR (P = 0.007, **Table 4**)  Univariate analysis of association between single gene expression in primary tumor and OS, PR-OS, and PR-PFSGRB7HER2ERPRBcl2CEGPCCNB1Ki67MYBL2STK15SURVCTSL2STMY3CD68GSTM1BAG1
Genes (10): ERBB2, GSTM1, MMP11, CTSV, MYBL2, AURKA, CCNB1, CD68, GRB7, BAG1
